Paper: PMC11006476
Source: Rummagene, which extracts columns of genes from supplementary tables. Genes are given as human symbols even where the study used another organism, and not in the table's order.

Column: aging-16-205645-s002.xlsx-Sheet1-Supplementary_Table_2_The_186_prognostic_GARGs
Genes (186): ABCB6 ACER3 ADRB2 AGPAT3 AKR7A3 ALX1 AOC3 AP1B1 AP1M1 AP1M2 AP2A1 APBB2 APOE ARFGAP2 ARHGAP32 ATG9B B3GALT4 B4GALNT1 BET1 C6orf89 CABP1 CAMK1G CAT CAV1 CCDC186 CCDC91 CD1E CD59 CHIC2 CHST14 CHST4 CLEC16A CLTC CLTCL1 COG1 COLEC10 COMMD9 CPE CPTP DCN DEFA5 DSE DSEL DYNC2H1 EGFR EMP2 EPHB2 EXT2 F8 FGFRL1 FIG4 GAL GAL3ST4 GALNT10 GALNT14 GALNT7 GAS6 GBP1 GBP2 GBP3 GBP4 GBP5 GCNT7 GGA1 GLB1 GLCE GLIPR2 GOLGA1 GPER1 GRN HAS2 HERC1 HHAT HIP1 HS2ST1 HS3ST2 HS3ST3B1 HS3ST4 HTT HYAL2 IFT27 IHH ITGA5 KBTBD8 KERA KRAS LEPROT LFNG LGR6 LLGL1 LRP2 LYPLA2 LYSET M6PR MAMLD1 MAN1C1 MAP6 MAPK1 MAPKAP1 MDGA1 MMD MS4A4A MUC1 MUC15 MYO6 NAA60 NAGPA NCALD NDFIP2 NEO1 NMNAT2 NSF NSFL1C OLFM3 OSBPL9 P3H2 PI4K2A PIKFYVE PLD1 PLD3 PLEKHA8 PLIN3 PMEPA1 POSTN PPIL2 PRAME PRKD1 PRKD2 PRNP PSEN1 PSKH1 PTCH1 RAB11A RAB27B RAB3IP RAB40C RAB6B RAB7B RASGRP1 RHBDD2 RP2 RRAS2 S100A3 SCAP SCOC SDC3 SGMS2 SLC2A4 SLC35A4 SLC35B4 SLC35C1 SLC35E4 SLC35G2 SNAP25 SNAP29 SNX1 SNX9 SOST ST3GAL2 ST3GAL4 ST6GAL2 ST6GALNAC5 ST8SIA6 STC2 TENM2 TLR6 TM9SF4 TMEM43 TMEM50B TMEM79 TNFRSF1A TRAPPC1 TRIM68 UBAC1 UBIAD1 USP33 VAC14 VAMP2 VCAM1 VIPAS39 WDR44 WNT5A YIPF1 ZDHHC11B ZDHHC23 ZDHHC3
